Paper: PMC11904911
Gene lists read by software from the paper's tables and supplementary files (Rummagene). Names were converted to human gene symbols, whatever the organism studied; row order is not kept.

Column: fchem-13-1544876.nxml-TABLE_1-GeneName
Genes (7): AMACR, CYP3A4, ECHS1, GAPDH, HSD17B10, MPO, TYR
